Paper: PMC9647473
Gene lists read by software from the paper's tables and supplementary files (Rummagene). Names were converted to human gene symbols, whatever the organism studied; row order is not kept.

Column: v1.xml-Table_1-Gene_name
Genes (6): MAGEB2 MAP2K1 PLCB3 RIOX1 RRM2B WBP2
